Paper: PMC8546192
Source: Rummagene, which extracts columns of genes from supplementary tables. Genes are given as human symbols even where the study used another organism, and not in the table's order.

Column: fendo-12-753606.nxml--Ubiquitinated_peptides
Caption: the effect of acetylation on the invasive behavior of NF-PitNETs ( Figure 8 ; **Table 2**)  The overlapped molecules between differentially acetylated protein (DAP) data and invasive DEG data in NF-PitNETs. LogFC = log2(Fold change)DEG nameTPI1VAT1LTFHSPA8HPCHGBATP5A1SLC25A4MTHFD1LHIST1H2BKPOMCALBGAPDHPRLATP5BRPSAGH2TPM1HSPA1AS100A8ALDOAPSAPTPM4GFAPAPOA1ATP5E
Genes (10): ACTB, H2AC4, HBA1, HBA2, HBB, HBD, PRL, TUBA1C, UCHL1, VIM

Column: fendo-12-753606.nxml--Unnamed_11; fendo-12-753606.nxml--DEG_data_in_invasive_NF-PitNETs
Genes (26): ALB, ALDOA, APOA1, ATP5F1A, ATP5F1B, ATP5F1E, CHGB, GAPDH, GFAP, GH2, H2BC12, HP, HSPA1A, HSPA8, MTHFD1L, POMC, PRL, PSAP, RPSA, S100A8, SLC25A4, TF, TPI1, TPM1, TPM4, VAT1L
